Paper: PMC12674216
Gene lists read by software from the paper's tables and supplementary files (Rummagene). Names were converted to human gene symbols, whatever the organism studied; row order is not kept.

Column: LABT_35_2344208.nxml-Table_1-Sequence_of_primers
Genes (5): RPLP0, UCHL5, LGALS9, LGALS3, LGALS1
